Gene lists read by software from the paper's tables and supplementary files (Rummagene). Names were converted to human gene symbols, whatever the organism studied; row order is not kept.

Genes (12): BRD4, CBX2, CDK7, CGAS, CTNNBIP1, G3BP1, NONO, NPM1, RAD23B, ULK1, YTHDF3, ZNF207
Column: MCO2-4-e223.nxml--Condensates
Caption: small molecules that have completed clinical trials have been able to target condensates (Table **3**)  Clinical trials on small molecules targeting biomolecular condensatesNPM1p53MED1IBsDYRK3N‐Protein/ Viral RNANup98‐HoxA9FUSHSF1TDP‐43/FUS/ HNRNPA 2B1FBL/NPM1SHP2SRC3ERCDK7

Genes (8): CDK7, DYRK3, FUS, HSF1, MED1, NCOA3, NPM1, PTPN11
Column: MCO2-4-e223.nxml--Targets

Paper: PMC9974629
